Paper: PMC13635607
Gene lists read by software from the paper's tables and supplementary files (Rummagene). Names were converted to human gene symbols, whatever the organism studied; row order is not kept.

Column: PATH-270-288-s001.docx-2-ID
Genes (12): ANKRD37 BEND5 BNIP3 CCL5 CXCR4 GBE1 ISG20 PLOD2 SLC2A1 SLC2A3 SYP TCEAL7

Column: PATH-270-288-s001.docx-2-Gene_name
Genes (12): ANKRD37 BEND5 BNIP3L CCL5 CXCR4 GBE1 ISG20 PLOD2 SLC2A1 SLC2A3 SYP TCEAL7
